Paper: PMC10282022
Gene lists read by software from the paper's tables and supplementary files (Rummagene). Names were converted to human gene symbols, whatever the organism studied; row order is not kept.

Column: 41598_2023_37120_MOESM1_ESM.docx-0-GSE_80178
Caption: genes were obtained from both groups, as shown in Fig. 2C and Supplementary Table **S1**  Supplementary Tables
Genes (635): RSL1D1, FLG2, NYNRIN, ZNF253, RIC3, OVCH2, ANGEL2, ZNF426, MS4A2, PAN2, SPRR1B, TNFRSF12A, LIAS, ZNHIT6, IGFL4, HPGD, MXD1, RPGRIP1L, SCGB1D2, RPS27A, ACADSB, TOGARAM1, GSTM5, S100A7A, ABCC9, MAP2K5, IFT74, PNISR, KLK9, NRN1, TMEM47, MYH11, RIMS3, OR5P2, ANAPC5, ZEB1, MALL, LIFR, TM4SF1, KRT17, TSPAN7, ATP12A, AADACL2, PI3, S100A8, NPIPB3, SPHK1, RCOR3, KIAA0586, NPY1R, PTHLH, NHLRC2, CYBRD1, OGN, ADD3, ZNF507, ANXA9, TMEM150C, SCNN1G, DIAPH2, DUSP5, ADM, PGAP1, OR5P3, IL1RN, CLEC2B, IFI44, CDC14A, TUT4, KLK12, SLIT3, FRZB, CALB2, ZBTB20, SYNPO2, NRBF2, SLPI, ATM, LRP4, TIA1, ULBP1, RECK, PRELP, PHLDA2, ASPA, ABCG4, LIPG, VEZF1, SERPINF1, DCN, SACK1A, LRP6, CHPT1, GBP4, NAIP, HEPHL1, COXFA4L3, APEX1, BHLHE41, CA6, CLIC3, KRIT1, NUAK1, SERPING1, LAMB4, FLG, LYVE1, PLCG2, PPIF, MIS18BP1, CYP3A5, BBS5, HILPDA, LCN2, PAQR5, NAF1, ARHGAP42, GPRC5A, CLDN17, PAMR1, ARID4A, CEP162, SPRR2E, CLDN10, PIK3C2B, KLK10, CAMKK2, SLC16A14, TMEM237, COPZ1, JAM2, CACHD1, NEO1, MXRA5, TCF4, CANX, CD34, PLEKHH2, ANKRD44, APOD, FNDC1, ZC2HC1A, SPRR1A, MAGOHB, HIBCH, PRR9, CNTNAP3, SERTAD4, PARP14, RAD50, SEMA3D, SPRR4, AADAC, POLK, DEFB105B, IL37, CEP120, RHCG, MGP, ALDH1A1, ZZZ3, ALOX12, SLAMF7, TRPV3, EPGN, KRT6B, NVL, PROS1, ENTREP1, NBEA, F13A1, TNKS, ARL17B, TIMM23B, MACROD1, SCARA3, PIK3R1, RPL7A, WRN, TAS2R4, OPHN1, EIF4EBP1, PLA2G3, ANGPTL7, ANKRD36B, CD68, ACP5, KDM2B, NONO, TAS2R3, CNTLN, HNRNPD, CDKAL1, SLC12A2, NPIPB5, IL36A, DTWD1, CEP170, C3, KRT75, CILK1, COL14A1, UPK3B, KIAA0825, SLC25A27, KCTD11, STARD7, DENND4C, SCGB2A2, TMPRSS11D, LRRC39, TMEM54, SPINK6, FRA10AC1, JUNB, MAP3K1, CTSO, IL1A, HSPBAP1, ZNF480, LDLR, DCLK1, PCDHB13, C11orf58, ZNF100, KLK6, UBN2, ENPP2, PHC3, EMCN, RPS24, RPS3A, DEFB103A, CHD9, ACP3, RNF122, MMP7, IL33, FHL5, FBLN5, ZNF383, GAN, PTPRM, THBS4, ZNF302, DPH6, TTC21B, HCAR2, NHLRC3, PPIP5K2, KLHDC1, TEX9, PM20D2, MMP2, RHOD, TREM1, MICU3, PIGK, LAMA2, ADAM23, KAT6B, ABCA8, PDS5B, PREX2, PCDH18, ODC1, ABHD12B, TRPM7, PARP8, STARD9, CTPS2, C5orf46, MCM8, CFH, IL20, ARG2, GXYLT2, FBN1, PARP4, UTRN, RPL30, FMOD, CFL1, CHRDL1, PDGFRB, DAB2, TARBP1, TRPC1, ANKRD37, TMPRSS4, PGLYRP4, LCE3E, UPK1B, TLR3, ZNF141, FCER1A, BGN, AOPEP, CDON, SPRR2B, ARHGEF6, MYCBP2, SERPINA12, UGGT2, LUC7L3, SQSTM1, S100A9, RNPC3, CHD6, P2RX7, TANC1, S100A7, TAS2R20, ETHE1, SERPINE1, HK2, KMT2A, RAVER2, COLEC12, BNIP3, RBMS3, MYLIP, SNRPN, ERO1A, PCID2, DPT, SCNN1D, MAGED2, IER3, BDH2, TGM1, GABRE, ABCA9, AREG, DEFB4A, GNB4, MAMDC2, VCAN, BCL11A, CLEC2A, DSC2, IL7, GBP2, OR2A4, PCDHB14, CD24, GATM, SERPINB3, DPP4, TBC1D32, LRCH1, SENP6, KAT7, CD302, SPRED1, GTF2IRD2B, CCL20, SRGAP2C, ARMCX4, SEPTIN2, KRT37, FGL2, RALGAPA2, GABRP, SESN2, BBS2, L3MBTL4, IGFL2, RNF125, AKR1B10, ATG2B, GPX3, KMT2E, TNXB, GEN1, SLIT2, TTC14, STK32A, CHAC1, NFIB, HNRNPU, RHOF, CARF, TGFBR3, SAMD9L, CAPN3, IQGAP2, CEP126, DEGS1, STS, IL1B, PTPN13, CXCL9, SRGAP2B, ZNF704, SPARCL1, TTC9, PARM1, ZNF25, ZBED2, PSMB2, LRRCC1, TBCK, CDH3, RPL4, P2RY14, ANKRD49, KCTD12, SPRR2F, IGFN1, SFRP2, TRANK1, BTC, ANK2, FABP7, NOCT, AJAP1, KRT6A, HNRNPK, ADAP2, GPR34, TMEM116, SLC10A5, DCT, KCNJ8, ACP7, LCE3C, DBT, IVL, ZC3H6, VPS13C, PDK4, CARHSP1, NPTX1, OMD, LGR5, STK17A, CEP290, NFIX, GPR15LG, ZBTB41, PLSCR4, DDIT4, DYNC2H1, GOLPH3L, PFKFB3, NBEAL1, ANGPTL1, FUT2, HPGDS, JAK2, KRT16, PTAR1, IFI44L, TARDBP, C7, MFAP4, SEMA6D, PHF14, EPS8, ETV6, ANGPTL4, PLCB4, ABCA10, PRG4, NFE2L3, TFAP2B, TFDP2, CP, FOSL1, NPIPB9, EEF1A2, PARK7, GLYATL2, PSIP1, FAM117B, FABP4, MAP4K3, SRSF1, ITGBL1, BLMH, TAS2R19, MSH2, DSG3, EEF2K, SPATA6, CES4A, TNFRSF19, SOCS3, CENPC, KRT2, ZMAT1, NKTR, XNDC1N, LIPM, SPINK7, QSOX1, TNRC6B, ECM2, EPB41L2, ZNF280D, LRIG2, CCDC80, RPL6, HLTF, SLC6A14, ARL6IP5, TRAK2, ABI3BP, REV3L, PTGER3, PROSER1, CDA, TXN, FAM25A, TUBE1, IGFBP2, PRKN, PIK3C2G, SMC5, WIF1, ANTXR1, PAXBP1, S100A12, TAS2R31, SRSF11, KIT, HMCN1, SULT2B1, OR2L8, ELF3, FNTA, PNLIPRP3, HBEGF, SAMHD1, ANTXR2, CHL1, EBF1, LRIG3, EIF3F, PLAUR, CLYBL, TGFA, ELMO1, SLC25A40, ZNF652, FGF7, MCOLN3, SULT1E1, NEK3, PRG2, AKT3, CD44, CYP2J2, CDHR1, MTERF2, ZNF280C, ZNF484, LHFPL6, PHF3, SMARCAD1, GNPDA2, LONRF1, PLLP, FGFR2, IGFL1, EFCAB7, SERPINB1, SMOX, VPS51, ARHGAP29, LYPD5, ANKRD31, CTSK, ORMDL1, RMP64, NSL1, CACNA2D1, ABCA6, ARHGEF26, TYRP1, PDGFD, ANXA3, CCDC144A, NFIA, CRTAP, PIBF1, PRSS8, DCD, ZNF521, GATA3, GULP1, ZKSCAN8, PTGIS, ABCC5, PPP4R4, MBTD1, MAP1B, RNF39, FAXDC2, ZNF718, MED1, KAT2A, MTR, FAM185A, SLC25A3, CLU, TAS2R14, PRKAR2B, MRTFB, IL36G, CXCL8, HINT1, UPP1, ATP13A4, FAM221A, IDE, LCE3A, KRT73, MMP1, TXNIP, RNF223, SNTB1, MEOX2, ZDHHC11, IL24, DDX5, SRGAP2, PIP, NAPEPLD, CCDC146, BOC, PDE5A, FCHSD1, SVEP1

Column: 41598_2023_37120_MOESM1_ESM.docx-0-GSE47265
Caption: genes were obtained from both groups, as shown in Fig. 2C and Supplementary Table **S1**  Supplementary Tables
Genes (280): IRF7, PRLR, IFITM1, KRT17, HCK, SLAMF1, RSAD2, ZC3H12D, EMILIN2, SERPINE1, PLAT, S100A7, CCR1, CXCL3, CCL2, HCLS1, SRGN, C1QC, CYTIP, MX1, CCL18, S100A7A, ADAM12, THBS1, SNX10, CTSS, KLRC2, SAMSN1, ERP27, TRNP1, XAF1, APOL1, PLAUR, UCP2, CD177, SIAH3, CLEC4A, THEMIS2, GPR15LG, IFIT2, CXCL5, GBP2, MMP12, CTLA4, FPR1, SERPING1, ADH7, PTPRC, IFI30, CXCL10, UBE2L6, C1orf162, STAT1, HSPA6, TYMP, PTGS2, GREM1, IL6, INHBA, TLR8, COTL1, GZMB, KLHL6, IFI35, PTX3, SOCS1, CALB2, IL36G, IGSF6, PDE4B, MS4A4A, MUC4, MARCHF1, CR1, SPP1, CCN4, GYS2, ISG15, GPR68, SOCS3, GPR183, LAMP3, HPGD, CYBB, NRP2, SEL1L2, IL21R, GLDC, SECTM1, SAMD5, RARRES1, FPR3, LYZ, ITGA4, PLEK, BCL2A1, TNC, CD53, CSF2RB, FYB1, CXCL11, STOM, SLC6A14, ARG1, EPSTI1, LAP3, CD274, C1QA, RGS1, CCL20, KRT31, IL18BP, CXCL6, MMP10, IL7R, GBP4, CRISP3, SLC16A1, CCL3L3, SLC2A3, SLC7A7, PRKCB, MS4A1, AQP9, GPR171, CYP1B1, IRF1, ZNF365, DAPL1, FCER1G, BST2, OASL, LCP2, BATF2, SLC2A14, IGFL1, NDUFC2-KCTD14, ACOD1, OAS2, SERPINA1, SAA2-SAA4, LYPD1, CALHM6, FLG, IKZF1, CCL4, TLR2, HAVCR2, WARS1, ADGRE2, CHI3L1, CCR7, MNDA, CXCL2, TOX3, TIMP1, EPPK1, CXCR4, ETV7, TAGAP, PXDN, FCGR3B, RUBCNL, KRTAP3-2, ISG20, SNX20, TSPAN8, COL4A2, CDH3, PIK3AP1, CCL19, IRF8, SELE, TAP1, IFI44L, RIGI, ST6GAL2, CLU, IFITM2, KLK6, DDX60, DCT, CTTNBP2, RIPOR2, IL24, ADAMDEC1, PLAAT4, XDH, SAA2, GPR65, KRT16, ETNK2, FBXO6, ST8SIA4, C1R, SELL, VCAN, CHI3L2, SLC6A4, JAK3, COL4A1, DEFB4B, IL1B, CD14, PSMB9, CD69, CXCL9, C5AR1, PI15, ELOVL4, FCGR2A, MMP3, LILRA5, MMP1, MS4A7, GPR84, NCF2, TYROBP, KLK7, IFIT3, CD163, CD300LF, MPEG1, IL12RB2, LYN, CFB, APOBEC3A_B, TLR7, SLC51A, WNT2B, P2RY6, TNFAIP6, LIPG, CEMIP, LRG1, CCL8, CD1D, APOL3, LTF, KRT24, SLAMF8, WNK4, ALOX12B, TNFSF13B, TFEC, GNLY, SLC28A3, PTGES, SLC39A8, UBD, HLA-DMA, C1QB, NR4A3, CXCL8, IL33, CMPK2, CXCL1, ICAM1, PLA2G7, IFI44, GBP1, YOD1, IFI27, CEACAM7, IFNG, IDO1, GBP5, WNT4, IL11, LILRB2, SFRP4, BIRC3, CXCL13, C16orf54, HLA-DPA1, FCN1, TARP, TNFRSF1B, MICB, IFI6

Column: 41598_2023_37120_MOESM1_ESM.docx-0-Intersection_data
Caption: genes were obtained from both groups, as shown in Fig. 2C and Supplementary Table **S1**  Supplementary Tables
Genes (31): LIPG, KRT17, CLU, HPGD, CXCL8, S100A7, IFI44, SERPING1, FLG, SERPINE1, IL33, IGFL1, IL36G, CDH3, SLC6A14, S100A7A, IL24, SOCS3, GBP2, PLAUR, IFI44L, MMP1, KRT16, GBP4, KLK6, CXCL9, CALB2, CCL20, VCAN, IL1B, DCT

Column: 41598_2023_37120_MOESM1_ESM.docx-1-node
Caption: genes were obtained from both groups, as shown in Fig. 2C and Supplementary Table **S1**  Supplementary Tables
Genes (80): IL20RB, C1S, EGFR, CXCR2, CCR6, IGFL1, CUL5, FLG, S100A7, CLU, JAK1, CTNNB1, PLAU, IL22RA1, RASA1, CCL4, LEPR, IFI44, SOCS3, SLC6A14, IL18, CCL20, IL1R2, PTPN11, LIPG, VTN, CXCL1, CALB2, CDH3, IRS1, PLAT, C1R, CXCR1, LRP1, IL1B, CASP1, CXCL9, SERPING1, IL6, APOA1, IL24, ELOB, IL20RA, HPGD, SDC3, ITGAM, VCAN, PLAUR, IL36G, S100A7A, GBP4, IL1R1, CCL3, TIMP1, SERPINE1, GBP2, XRCC6, KRT17, CXCL8, MMP1, IL1A, ELOC, DCT, CCL2, JAK2, CXCL2, CD44, ACKR1, IL1RAP, LRP2, IL6ST, PLG, IL10, KLK6, IL33, IL33R, IFI44L, CXCR3, TLR2, KRT16

Column: 41598_2023_37120_MOESM1_ESM.docx-2-gene
Caption: genes were obtained from both groups, as shown in Fig. 2C and Supplementary Table **S1**  Supplementary Tables
Genes (12): EGFR, IL1B, PLG, LEPR, IL1R1, SERPINE1, JAK1, PLAUR, JAK2, IL6, IL1A, PLAT
